Paper: PMC6927120
Gene lists read by software from the paper's tables and supplementary files (Rummagene). Names were converted to human gene symbols, whatever the organism studied; row order is not kept.

Column: 12872_2019_1271_MOESM2_ESM.docx-3-GENE_ID
Caption: We obtained summary statistics from a large GWAS meta-analysis comprising more than 1**2**  Additional file 2: Table S1. GWAS summary association statistics used in current analysis. Table S2 Transcriptome data used in current analysis. Table S3. Top pathways identified by summarized CAD GWAS data. Table S4. Ten genes that reached genome-wide significance in lipoprotein metabolism, cholesterol and triglyceride homeostasis pathways. Table S5. Tissues that showed nominal significance (P < 0.05) revealed by DEPICT tissue/cell type enrichment analysis. Table S6. 13 common genes between CAD and plasma lipid related traits. Table S7. Randomization results for 13 shared genes in 3 common pathways that comprising with 85 genes. Table S8. The identification of 245 key driver genes for both CAD and plasma lipid associated modules
Genes (10): ABCG5, LPA, APOB, LDLR, ABCG8, APOE, LPL, PLG, LIPA, APOC4

Column: 12872_2019_1271_MOESM2_ESM.docx-5-Gene_name
Genes (12): TOMM40, APOC4, LPA, APOB, APOE, IGF2R, DNM2, C19orf38, SLC22A3, SNRPD2, APOC1, NECTIN2

Column: 12872_2019_1271_MOESM2_ESM.docx-7-PTGR1
Genes (256): DCUN1D5, EXOSC7, GRPEL2, GON7, DAB2, SAT1, DRAM1, KYNU, PDXK, TUBG1, NQO1, RAB4A, RBMS1, CD59, EIF4B, LYSMD2, HK2, SQSTM1, SLC49A4, CAP1, YWHAZ, ARHGAP18, BUB3, ETS2, AK4, GABPB1, PLOD2, RAB7A, MYC, RAB27A, NUP62, GFM2, MSANTD3, KLF6, IDS, P4HA1, ALDH2, SCOC, ANXA11, ARF4, CTNNA1, DUSP6, VDAC1, IL6ST, TAPBP, HIGD1A, CPD, NFKBIA, LMNA, PHB2, RPL10, JUND, SERPINE2, CAV1, PTBP1, TRMT6, CD44, MAP4K4, DIMT1, WWTR1, SERBP1, DUSP5, CTTN, ID2, UGCG, SACK1D, IGFBP7, TYMS, ENC1, CAV2, TIMP1, TRIM2, CTSC, MARCKS, LAMB1, PLP2, IDH2, TPM1, BHLHE40, DEGS1, NUP50, DPYSL2, DDX18, PTP4A2, TXNIP, UBE2N, HNRNPA1, UAP1, TM4SF1, FBXW2, IL1R1, CALU, NAMPT, BLOC1S6, CEBPD, TPM4, PDGFC, MAPRE1, CAT, ANXA2, HIF1A, PWP1, PLSCR1, KCTD12, RIPK2, EXOC6, AP1S2, TUBA1A, SCP2, EMP1, LDLR, SRPRA, INSIG1, ADD3, MCL1, NUFIP2, LDHA, UCK2, ENSA, PALM2AKAP2, FDFT1, BNIP3L, TSPAN4, JUNB, CDK1, ANP32E, ABCC1, VIM, CCNA2, ANXA1, GLRX, DNAJB6, SSRP1, LGALS1, MAP1LC3B, BCL6, ZFP36, WARS1, SSR1, NPM1, TIMP2, MYH9, GCH1, PTEN, NBPF10, MCM3, VEGFA, CDKN1A, EI24, DST, SEC24A, MPZL1, CD55, CTSB, RBPMS, ITGA6, IFI16, DSTN, FNDC3B, CDK4, GADD45A, CEBPB, TCF4, DUSP1, SDCBP, SOD2, NFKBIZ, FLNA, CAPN2, GALNT1, CYLD, EEF2, OSTC, LRP10, ITGB1BP1, ASPH, BTG3, IER3, FOS, ARL6IP6, SLC39A10, SRSF3, AK2, SFPQ, RANBP9, DHFR, YIPF5, CCN1, DHX33, KLF10, CCND1, IFNGR1, TFRC, TFPI, CALD1, CKAP4, REEP5, TMEM123, ANXA5, TCF3, RPL31, EIF4G1, YTHDC1, YPEL5, PEA15, ANLN, EWSR1, MAGED1, ANAPC5, STMN1, FTH1, RRM2, TUBB2A, ACSL1, AHNAK, P4HB, SNU13, RAN, ARL6IP5, MATR3, FEN1, PHLDA1, SRGN, CFLAR, CLIC4, PNP, PRDX3, SLC2A3, HNRNPAB, TXN, B2M, STAT1, SURF4, TUBB, KDM5B, ACTR1A, ANXA4, LITAF, S100A10, TSPAN3, FERMT2, UBE2L3, REXO2, TNFAIP3, YWHAG, ACTN1, TMBIM6, GDI2, UFD1, SP100, MAGED2, IFITM1, CTSL, GRB10, PTP4A1, ALCAM
